Source: Rummagene, which extracts columns of genes from supplementary tables. Genes are given as human symbols even where the study used another organism, and not in the table's order.

Genes (22): ATM, BIRC3, BRAF, CHD2, CSMD3, DDX3X, EGR2, FBXW7, KLHL6, LRP1B, MYD88, NFKBIE, NOTCH1, PLEKHG5, POT1, SAMHD1, SF3B1, SI, TGM7, TP53, XPO1, ZMYM3
Column: pone.0257353.s001.xlsx-Table_S3_SNVs-Unnamed_1
Caption: the regions of interest was approximately 1181 reads/base (QC data in S1 Table in **S1 File**)  Supporting tables.This file contains S1 Table: Coverage and sequencing quality data for HaloPlex and hotspots. S2 Table: Hotspot custom primers for EGR2. S3 Table: Somatic variants from targeted resequencing. S4 Table: Clinical characteristics, cytogenetic abnormalities and molecular markers REM series of 71 patients).(XLSX)  Click here for additional data file

Genes (15): ATM, CHD2, CSMD3, EGR2, FBXW7, LRP1B, NFKBIE, NOTCH1, PLEKHG5, POT1, SAMHD1, SF3B1, SI, TP53, XPO1
Column: pone.0257353.s001.xlsx-Table_S4-Table_S4_Clinical_characteristics_cytogenetic_abnormalities_and_molecular_markers_REM_series_of_71_patients

Paper: PMC8432772
